Paper: PMC7865586
Gene lists read by software from the paper's tables and supplementary files (Rummagene). Names were converted to human gene symbols, whatever the organism studied; row order is not kept.

Column: ijms-22-01245.nxml--Genes
Caption: upregulated when the cells were transfected with the HIF1A-P582S but not with HIF1A-A588T vectors (**Table 4**)  HIF1A, VEGF, HMOX, FUR and TMPRSS6 mRNA levels expressed as the ratio between transfected and non-transfected Huh-7 cells under normoxic and hypoxic (+) conditions. All data were obtained from three independent experiments conducted in triplicate (mean ± SD)HIF1AVEGFHMOXFURTMPRSS6
Genes (16): SERPINA1 TFRC FURIN SCARA5 HP ERFE GNPAT HIF1A HEPH TF IREB2 BMP6 CYBRD1 TMPRSS6 ACO1 CP
